Paper: PMC10831338
Gene lists read by software from the paper's tables and supplementary files (Rummagene). Names were converted to human gene symbols, whatever the organism studied; row order is not kept.

Column: ccr-23-1444_supplementary_data_1_suppds1.pdf-2-KLRB1
Genes (29): AIF1, AQP3, CCDC141, CCR7, CD3D, CD3G, CD4, CD52, CTLA4, DUSP2, FANK1, FOXP3, GZMK, HACD1, IKZF2, IL2RA, IL7R, LEF1, LST1, LTB, LYZ, MAL, RCAN3, RTKN2, SELL, SEMA3G, SOCS3, TCF7, TPT1

Column: ccr-23-1444_supplementary_data_1_suppds1.pdf-2-TOX
Genes (31): CCL5, CCNA2, CD8A, CD8B, CDCA5, CDCA8, DTHD1, EOMES, ESPL1, F2R, FGFBP2, GNLY, GTSE1, GZMA, GZMB, GZMK, HJURP, IFNG, KIF19, KIF4A, LAG3, MKI67, NKG7, PBK, PDCD1, S1PR5, SKA1, SPC24, THEMIS, TMEFF1, XCL1

Column: ccr-23-1444_supplementary_data_1_suppds1.pdf-3-CCL3
Genes (38): AREG, CCL5, CD8A, CD8B, CENPF, CLSPN, CMC1, CST3, FCN1, FGFBP2, GNLY, GZMB, GZMH, IFI30, IFITM3, IFNG, IGFBP7, IL2RB, KIR3DL2, KLRC2, KLRF1, KLRG1, MCM5, MKI67, NKG7, PCLAF, PCNA, PRF1, PTMS, RRM2, S100A9, SH2D1B, SPON2, SPRY2, STMN1, TOP2A, TYMS, ZNF683

Column: ccr-23-1444_supplementary_data_1_suppds1.pdf-3-KRT81
Genes (37): ADGRG3, AUTS2, CCNJL, CCR4, CCR8, CD28, CD40LG, CLNK, CTLA4, F5, FOXP3, HAVCR2, HLA-A, IL7R, ITGA1, KIR2DL4, KLRC1, KRT86, LDB2, LEF1, LTB, NCR1, PARP8, PBXIP1, PLPP1, PNMT, REG4, RTKN2, SH2D1B, SLCO2A1, TCF7, TIGIT, TNFRSF18, TNFRSF4, TNFRSF9, TTLL10, ZNF683
